Paper: PMC11258552
Source: Rummagene, which extracts columns of genes from supplementary tables. Genes are given as human symbols even where the study used another organism, and not in the table's order.

Column: CAM4-13-e70035-s009.docx-0-Supplementary_Table_2_Details_of_the_six_mutated_genes_in_the_context_of_ER_ERBB2-_breast_cancer_BC; CAM4-13-e70035-s004.docx-0-Gene
Genes (6): APC, FGFR3, KIT, MAP2K4, PTEN, RB1
